Gene lists read by software from the paper's tables and supplementary files (Rummagene). Names were converted to human gene symbols, whatever the organism studied; row order is not kept.

Genes (88): ST3GAL2, MMP9, IRX6, TAC3, ADGRE1, ANKRD11, INPP5A, NPM2, DAAM2, CYB5R2, TPST1, WDR27, JAKMIP3, MGARP, DDN, EBF3, IVL, CORO2A, GLI3, BLK, C12orf75, NYNRIN, PBX1, CHRNB1, FAM174B, BICC1, TNF, TLR2, IFT140, VKORC1L1, ETNK2, MAP1A, H4C5, ZCCHC14, ZNF420, HOXB1, KCNJ5, CLK3, PRAG1, DOCK1, TEKTIP1, SPRING1, AVIL, NYAP1, ITPKB, SLC2A3, ZFPM1, MFAP4, DAP, SERPINB10, KLF11, DLC1, AK2, VPS4A, FIGN, STX18, WWOX, EPX, TSPAN1, ACSL1, TSPAN15, MIMS2, PET117, RPP21, TSNARE1, MYH7, ARHGAP22, FAM186A, TNFRSF12A, HHEX, PRMT8, RBM20, NMNAT1, FAM171A1, MMP25, POLR2G, KBTBD2, LRIG1, LRP5, NFAM1, FAM107B, GAL3ST3, LENG8, HDAC4, AHRR, IRF8, ACTC1, CLC
Column: 12864_2023_9661_MOESM2_ESM.xlsx-Supplementary_Table_1-Unnamed_5
Caption: total of 224 candidate CpG sites for CU were selected (genomic inflation λ = **1**)  Additional file 2: Supplementary Table 1. Candidate CpG sites for cocaine use after meta-analysis to combine results for the 450K and EPIC cohorts (Ntotal = 811). Supplementary Table 2. Selected SNP-CpG pairs (FDR < 0.05) after meta-analysis to combine results for the 450K and EPIC cohorts (Ntotal = 811) and clumping. Supplementary Table 3. Enriched Ingenuity Canonical Pathways identified using genes mapped by the meQTLs for cocaine-related DNA methylations. Supplementary Table 4. Significant traits associated with the top index meQTLs. A total of 60 studies reached the significance level after bonferroni correction (p < 1.7e-7), which consisted of 36 phenotypes (phenotype number). Supplementary Table 5. meQTLs trait enrichment using associates downloaded from GWAS Catalog (https://www.ebi.ac.uk/gwas/). MeQTLs for cocaine-related DNA methylations were used. Supplementary Table 6. Candidate CpG sites for cocaine use frequency (high frequency users VS low frequency users). Supplementary Table 7. MeQTLs (FDR < 0.05) for cocaine use frequency-related DNA methylations after meta-analysis to combine results for the 450K and EPIC cohorts (Ntotal = 293) and clumping. Supplementary Table 8. Enriched Ingenuity Canonical Pathways identified using genes mapped by the meQTLs for cocaine use frequency-related DNA methylations. Supplementary Table 9. Significant traits associated with the top index meQTLs for cocaine use frequency-related DNA methylations. A total of 4 studies reached the significance level after bonferroni correction (p < 7.0e-7), which consisted of 4 phenotypes (phenotype number). Supplementary Table 10. meQTLs trait enrichment using associates downloaded from GWAS Catalog (https://www.ebi.ac.uk/gwas/). MeQTLs for cocaine use frequency-related DNA methylations were used

Genes (49): LRIG1, RBM20, AHRR, LRP5, LENG8, TNF, CORO2A, SPRING1, NMNAT1, HHEX, WDR27, ANKRD11, TEKTIP1, VKORC1L1, FAM174B, DAAM2, EBF3, ARHGAP22, MIMS2, HDAC4, TSPAN15, TSNARE1, KCNJ5, BICC1, ZCCHC14, BLK, IFT140, ITPKB, RPP21, KLF11, STX18, PRAG1, FAM107B, TPST1, DLC1, MMP25, FAM171A1, CHRNB1, SLC2A3, PRMT8, ACTC1, GLI3, NPM2, ACSL1, ZFPM1, CLC, IRF8, JAKMIP3, TLR2
Column: 12864_2023_9661_MOESM2_ESM.xlsx-Supplementary_Table_2-Unnamed_1

Paper: PMC10510240
